Paper: PMC12078297
Source: Rummagene, which extracts columns of genes from supplementary tables. Genes are given as human symbols even where the study used another organism, and not in the table's order.

Column: fvets-12-1577469.nxml-Table_1-Genes_Proteins
Genes (12): MT-CO2 MT-CYB MT-ND2 MT-ND4L MT-ND4 MT-ATP6 MT-CO3 MT-ND1 MT-CO1 MT-ND6 MT-ND3 MT-ND5
